Paper: PMC10896586
Gene lists read by software from the paper's tables and supplementary files (Rummagene). Names were converted to human gene symbols, whatever the organism studied; row order is not kept.

Column: nihms-1949070.nxml-TABLE_2-Non-Hispanic_white_NHW
Genes (12): SCIMP, CR1, CD2AP, BIN1, ECHDC3, ANKH, COX7C, APOE, SNX1, HLA-DRB1, SORL1, PTK2B

Column: NIHMS1949070-supplement-Supplemental_Tables_6-.xlsx-Supplemental_Table_9-Unnamed_5
Genes (87): MME, COX7C, ZCWPW1, ABCA1, ABCA7, CTSB, CASS4, ECHDC3, CTSH, TPCN1, IQCK, PRDM7, HAVCR2, HS3ST5, BLNK, NTN5, NDUFAF6, IGH, RHOH, MEF2C, CELF1, PICALM, DOC2A, ADAMTS20, CD2AP, NCK2, MS4A2, NME8, ACE, HESX1, ABI3, SPI1, SEC61G, SHARPIN, MAF, INPP5D, SORT1, CR1, CD33, JAZF1, RBCK1, AGRN, ICA1, SNX1, WDR12, PRKD3, TREM2, SLC24A4, IDUA, EPHA1, SORL1, GRN, HLA-DRB1, RASGEF1C, KLF16, APP, MS4A6A, ADAM10, ADAMTS1, TMEM106B, PLEKHA1, FERMT2, TNIP1, SLC2A4RG, SIGLEC11, ADAMTS4, TSPAN14, RIN3, WDR81, CLNK, ALPK2, CNTNAP2, BIN1, CLU, ANKH, SCIMP, UMAD1, FOXF1, NYAP1, LILRB2, ANK3, MYO15A, SPPL2A, KAT8, APOE, PTK2B, ADAM17

Column: NIHMS1949070-supplement-Supplemental_Table_1-5.docx-1-Secondary_Structure
Genes (5): F2, F3, F7, F5, ATP5PF

Column: NIHMS1949070-supplement-Supplemental_Table_1-5.docx-4-Secondary_Structure
Genes (10): F5, F11, F7, F9, F12, ATP5PF, F2, F10, F8, F3
